Source: Rummagene, which extracts columns of genes from supplementary tables. Genes are given as human symbols even where the study used another organism, and not in the table's order.

Genes (30): IL1RN, IL15, GZMB, CX3CL1, VEGFA, CXCL10, IL2, IL6, CCL19, IL18, IL13, IL17A, IL7, CD274, CCL4, CCL5, CCL11, CD40LG, TNFSF10, IL3, CCL20, CCL2, FGF2, IL10, IL4, CXCL1, CCL3, IL27, CXCL2, IL5
Column: v1.xml-Table_2-Cytokine_pg_mL

Paper: PMC12933416
